Paper: PMC10889816
Gene lists read by software from the paper's tables and supplementary files (Rummagene). Names were converted to human gene symbols, whatever the organism studied; row order is not kept.

Column: ijms-25-02332.nxml-Table_1-Abbreviation
Genes (8): HCRT, NPY, SCT, CCK, TFF2, TRH, OXT, BDNF
